Gene lists read by software from the paper's tables and supplementary files (Rummagene). Names were converted to human gene symbols, whatever the organism studied; row order is not kept.

Genes (81): ACTA2, AGO3, ALDH3B1, ANKRD13A, ANLN, C6, CALD1, CAVIN2, CD46, CDK1, CDK5, CELF1, CEP170, CLDN11, DIP2B, DPYSL3, EFCAB14, EOGT, EPHB6, FRMD6, FYCO1, GPRIN3, HSD17B6, HSD3B1, IGFBP7, INPP5A, ITGA11, ITGAV, KANK4, KCNMA1, KIF23, KIF2C, LACC1, LIMK2, MCM2, MCM4, MCM5, MCM6, MCM7, MLX, MMP2, MYO18A, NDC80, NUAK1, ODAPH, PACS1, PAPSS2, PGM2L1, PHLDB1, PIK3C2B, PKP4, PPP1R13L, RASGRP1, RBP1, RIN1, RRAS2, RRM2, SEC14L2, SERPINE2, SGPL1, SGPP2, SH3GL3, SLC39A10, SLC4A1AP, SLIT3, SPART, SULT1E1, TAGLN, TGFB1I1, TGFBI, TMEM192, TMEM87B, TPM1, TSC22D1, TTF2, TXNDC5, UBR3, UBXN8, USP53, UTRN, WWC1
Column: 41598_2024_63250_MOESM3_ESM.xlsx-Young_Senescent-Unnamed_2

Paper: PMC11148043
